Paper: PMC8095388 (part 2 of 2)
Source: Rummagene, which extracts columns of genes from supplementary tables. Genes are given as human symbols even where the study used another organism, and not in the table's order.

Column: jjaa236_suppl_supplementary_data_s2.xlsx-Sheet1-genes
Caption: were established. Three gene modules were identified containing 104, 47, and 31 genes, respectively [**Supplementary data 2, available as Supplementary data at ECCO-JCC online**]  Click here for additional data file
Genes (179): ABCB1 ABCC2 ABHD6 ACE ACE2 ACSL5 ALPL ANGPTL1 ANKRD22 APOA1 APOC3 APOE AQP9 ASPA BACH2 BANK1 BASP1 BCL6 BLK BMP8A BTLA C19orf33 C3 C5AR1 C8G CARD11 CASP5 CCL11 CCL13 CCL18 CCL19 CCL20 CCL21 CCL23 CCL24 CCL4 CCL8 CCR7 CD177 CD19 CD1C CD22 CD24 CD27 CD52 CD79A CD79B CD83 CDHR5 CDKN2B CEACAM1 CEACAM6 CIDEB CLEC2D CLU CNTFR CR2 CSF3R CTSG CXCL1 CXCL10 CXCL13 CXCL2 CXCL3 CXCL5 CXCL6 CXCL8 CXCL9 CXCR4 CXCR5 DPP4 ELF3 ERBB3 F13A1 FABP1 FABP2 FABP6 FBP1 FCER1A FCER2 FCMR FCRL1 FCRL2 FCRL3 FCRL4 FCRL5 FOS G6PC1 GCG GPD1 GZMB HLA-C HLA-DOB HLA-DQA1 HLA-DQA2 HLA-DQB2 HLA-DRB1 HLA-DRB3 HMGCS2 HNF4A HPGD IDO1 IKZF3 IL1R2 IL1RN IL21R IL33 INAVA ITPKA JAK3 KLF4 LCN2 LEF1 LILRB3 LPL LRG1 LTB LTF MME MMEL1 MMP1 MMP12 MMP28 MMP3 MMP9 MS4A1 MUC1 MZB1 NELL2 NEUROD1 NIBAN3 NLRP2 NOS2 NXPE1 PADI2 PAX5 PCK1 PCSK5 PFKFB4 PI3 PIGR PLAUR PLEK PMP22 PNOC POU2F2 PPARGC1A PRLR PRR15L PRSS2 PTGDS PTGS2 RGS1 S100A12 S100A9 S1PR4 SCNN1A SELL SERPINA3 SFN SLC22A4 SLC22A5 SOCS3 SOX8 SP140 SPIB SPINK1 ST6GALNAC1 TCF7 TCL1A TLR10 TNFAIP6 TNFRSF13B TNFRSF13C TNFRSF6B TNFSF11 TREM1 VNN2 WDFY4

Column: jjaa236_suppl_supplementary_data_s6.xlsx-Geneinfo-Unnamed_0
Caption: the number of days from diagnosis to most recent follow-up. A co-expression module [‘blue’, **Supplementary data 6], available as Supplementary data at ECCO-JCC online**  Click here for additional data file
Genes (1946): A2M AAMP ABCA1 ABCB1 ABCC2 ABCC3 ABCC5 ABCC8 ABCF1 ABHD6 ABL1 ACAA2 ACADL ACADM ACE ACE2 ACIN1 ACKR1 ACKR2 ACLY ACOT13 ACOX1 ACOX3 ACOXL ACP3 ACP5 ACSL1 ACSL3 ACSL4 ACSL5 ACSL6 ACTG2 ACTL6A ACTR1B ACVR2A ADA ADAM10 ADAM12 ADAM17 ADAM30 ADAM33 ADAMTS5 ADAR ADCY3 ADCY7 ADGRE5 ADI1 ADIPOQ ADM ADORA1 ADORA2A ADORA2B ADORA3 ADRB3 AFF3 AGAP2 AGER AGO1 AGO2 AGT AHI1 AHR AHSA1 AICDA AIG1 AIM2 AIRE AKT1 AKT1S1 AKT2 AKT3 ALAS1 ALAS2 ALOX15 ALOX5 ALOX5AP ALPL AMIGO3 ANG ANGPT1 ANGPT2 ANGPTL1 ANGPTL4 ANK3 ANKRD22 ANKRD55 ANTXR2 ANXA1 ANXA2 ANXA3 ANXA5 ANXA6 AP1B1 AP1M1 AP1S1 AP2A1 AP2A2 AP2M1 APC APCS APEH APELA APOA1 APOA5 APOBEC3B APOBEC3G APOC3 APOE APP AQP1 AQP2 AQP4 AQP9 ARAF ARF1 ARF5 ARG1 ARHGAP30 ARHGEF1 ARID5B ARL3 ARPC2 ARRB2 ASPA ATF1 ATF2 ATF4 ATF6 ATG101 ATG16L1 ATG4B ATG5 ATG9A ATM ATP2A2 ATP2B4 ATP5F1B ATP6V0A1 ATP6V0C ATP6V1C2 ATP6V1H ATR B2M B3GNT2 BABAM1 BABAM2 BACH2 BAD BANK1 BARD1 BASP1 BATF BATF3 BAX BAZ2B BCL10 BCL2 BCL2A1 BCL2L1 BCL3 BCL6 BCLAF1 BCR BDNF BID BIN1 BIRC2 BIRC3 BIRC5 BIRC6 BIRC7 BLK BLNK BLTP3A BMP8A BMPER BORCS5 BRAF BRD8 BRF1 BRWD1 BSN BST2 BTC BTK BTLA BTNL2 BUB1 BUB1B C19orf33 C1QA C1QB C1QBP C1QTNF6 C1S C1orf53 C2 C3 C3AR1 C5 C5AR1 C6 C7 C8A C8B C8G C9 CALM3 CAMK1G CAMK2D CAMK2G CAMP CAPN1 CARD11 CARD14 CARD16 CARD8 CARD9 CARM1 CASP1 CASP10 CASP2 CASP3 CASP5 CASP8 CAV1 CAVIN1 CAVIN2 CBL CBLB CCDC116 CCDC60 CCDC88B CCL11 CCL13 CCL14 CCL15 CCL16 CCL17 CCL18 CCL19 CCL2 CCL20 CCL21 CCL22 CCL23 CCL24 CCL26 CCL27 CCL3 CCL4 CCL5 CCL7 CCL8 CCNA1 CCNA2 CCNB1 CCNB2 CCND1 CCND2 CCND3 CCNE1 CCNH CCNY CCR1 CCR2 CCR3 CCR4 CCR5 CCR6 CCR7 CCR8 CCRL2 CD14 CD151 CD160 CD163 CD164 CD177 CD19 CD1A CD1B CD1C CD1D CD2 CD209 CD22 CD226 CD24 CD244 CD247 CD27 CD274 CD276 CD28 CD33 CD34 CD36 CD38 CD3D CD3E CD3G CD4 CD40 CD40LG CD44 CD46 CD48 CD5 CD52 CD55 CD58 CD59 CD6 CD68 CD69 CD7 CD70 CD74 CD79A CD79B CD80 CD81 CD83 CD84 CD86 CD8A CD9 CD96 CDC20 CDC37 CDC42 CDC6 CDH11 CDH2 CDH5 CDHR5 CDK2 CDK4 CDK6 CDK8 CDK9 CDKAL1 CDKN1A CDKN1B CDKN1C CDKN2A CDKN2B CDKN2C CDKN2D CEACAM1 CEACAM3 CEACAM4 CEACAM6 CEACAM8 CEBPA CEBPB CEBPD CEBPG CELF1 CELF2 CENPO CEP250 CEP57 CFB CFD CFH CFLAR CFP CGA CGAS CHD4 CHD9 CHUK CIDEA CIDEB CIITA CIMAP1B CIRSR CISD1 CISH CLEC16A CLEC2D CLEC4A CLEC4C CLEC4D CLEC4E CLEC5A CLEC6A CLEC7A CLTC CLU CMKLR1 CMPK2 CNTFR COG6 COL1A1 COPS2 COPS5 CPA3 CPEB4 CPT1A CPT1B CPT2 CR2 CRCP CREB1 CREB3 CREB3L2 CREB3L4 CREBBP CREM CRK CRLF2 CRLS1 CRP CRTC3 CRYGD CSF1 CSF1R CSF2 CSF2RA CSF2RB CSF3 CSF3R CSK CSNK1D CSNK2B CST3 CSTF3 CTDP1 CTDSP1 CTLA4 CTNNB1 CTNND1 CTPS1 CTSA CTSC CTSD CTSG CTSH CTSL CTSO CTSW CTSZ CUL1 CX3CL1 CX3CR1 CXCL1 CXCL10 CXCL11 CXCL12 CXCL13 CXCL2 CXCL3 CXCL5 CXCL6 CXCL8 CXCL9 CXCR1 CXCR2 CXCR3 CXCR4 CXCR5 CXCR6 CYBA CYBB CYC1 CYLD CYP1B1 CYP27A1 CYP51A1 CYP7A1 DAB2IP DACT1 DAP DAXX DBP DCLRE1B DDAH1 DDIT3 DDIT4 DDX24 DDX41 DDX6 DEFA4 DENND1B DEXI DFFA DFFB DGAT1 DGKA DHCR7 DHX38 DHX9 DIABLO DIS3 DLD DLGAP5 DLK1 DLL1 DLL4 DNAH12 DNASE1L3 DNM3 DNMT1 DNMT3A DOCK2 DOK3 DPP4 DTX3L DUSP1 DUSP4 DVL2 DYNLL2 E2F1 E2F4 EBI3 ECH1 EDC4 EDEM3 EDNRA EED EEF1A1 EEF1G EFR3B EGF EGFR EGR1 EGR2 EHHADH EIF3B EIF3D EIF3H EIF3J EIF3K EIF4A2 EIF4EBP1 ELANE ELAVL1 ELF3 ELK1 ELK4 ELMO1 ELN ELP1 EMSY ENO1 ENPP1 ENTPD1 ENTR1 EOMES EP300 EPHA1 EPO EPOR EPS15L1 EPSTI1 ERAP1 ERAP2 ERBB2 ERBB3 ERCC3 ERO1A ERRFI1 ESR1 ESRRA ETFDH ETS1 ETS2 ETV7 EVI5 EXOC2 EXOSC2 EXOSC8 EXTL2 EZH2 EZR F11R F13A1 F2 F2R F3 F8 FABP1 FABP2 FABP3 FABP4 FABP5 FABP6 FABP7 FADD FADS1 FADS2 FADS3 FAM81A FAS FASLG FBP1 FBXL19 FBXO7 FBXW11 FCAR FCER1A FCER1G FCER2 FCGR1A FCGR2B FCGRT FCMR FCN1 FCRL1 FCRL2 FCRL3 FCRL4 FCRL5 FER FES FGD2 FGL2 FGR FIGNL1 FKBP5 FLI1 FLRT1 FLT1 FLT3 FLT3LG FLT4 FN1 FOS FOSL1 FOSL2 FOXC2 FOXG1 FOXN3 FOXO3 FOXP1 FOXP3 FPR1 FUBP1 FURIN FUT2 FYN G0S2 G3BP1 G6PC1 G6PD GAB2 GALC GART GATA3 GBP1 GBP2 GBP5 GCG GCGR GCK GCLC GCOM1 GFAP GFI1 GHDC GHR GK GLDC GLIS3 GLP1R GMPPB GMPR GNA12 GNAI2 GNLY GPD1 GPI GPR18 GPR183 GPR25 GPR35 GPR65 GPR84 GPX1 GPX4 GRAP2 GRB14 GRB2 GRHPR GRK2 GRK6 GRN GSDMA GSDMB GSDMD GSK3B GSTM4 GSTO1 GSTP1 GTF2F1 GTF2F2 GTF2H4 GUCY1B1 GUSB GZMA GZMB GZMH GZMK GZMM H2AC6 H2AC8 H2BC5 H3-4 H3C10 H3C8 H4C5 H4C8 HAVCR2 HBEGF HBP1 HCK HDAC1 HDAC3 HDC HDGFL3 HELZ2 HERC5 HERC6 HES1 HEXB HGS HHAT HHEX HIF1A HIRIP3 HLA-A HLA-C HLA-DMA HLA-DMB HLA-DOA HLA-DOB HLA-DPA1 HLA-DPB1 HLA-DQA1 HLA-DQA2 HLA-DQB2 HLA-DRA HLA-DRB1 HLA-DRB3 HLA-DRB4 HLA-E HLA-F HMGA1 HMGB1 HMGB2 HMGCS2 HMOX1 HNF1B HNF4A HNRNPF HOXA9 HPCA HPGD HPRT1 HRAS HS3ST6 HSD11B1 HSH2D HSP90AA1 HSP90AB1 HSP90B1 HSPA5 HSPA6 HSPA8 HSPB1 HTT ICA1 ICAM1 ICAM2 ICAM3 ICAM4 ICAM5 ICOS ID1 ID2 IDE IDH1 IDH2 IDO1 IFI16 IFI27 IFI30 IFI35 IFI44 IFI44L IFI6 IFIH1 IFIT1 IFIT2 IFIT3 IFITM1 IFNA1 IFNA14 IFNA16 IFNA2 IFNA21 IFNA4 IFNA5 IFNA8 IFNAR1 IFNAR2 IFNB1 IFNE IFNG IFNGR1 IFNGR2 IFNK IFNL1 IFNL2 IFNLR1 IFNW1 IFRD1 IFRD2 IGF2BP3 IGFALS IGFBP1 IGFBP3 IGFBP5 IKBKB IKBKE IKBKG IKZF1 IKZF2 IKZF3 IKZF4 IL10 IL10RA IL10RB IL11RA IL12A IL12B IL12RB1 IL12RB2 IL13 IL13RA1 IL15 IL15RA IL16 IL17A IL17B IL17C IL17D IL17F IL17RA IL17RC IL18 IL18BP IL18R1 IL18RAP IL19 IL1A IL1B IL1R1 IL1R2 IL1RAP IL1RN IL2 IL20 IL20RA IL20RB IL21 IL21R IL22 IL22RA2 IL23A IL23R IL24 IL26 IL27 IL27RA IL2RA IL2RB IL2RG IL3 IL31 IL31RA IL32 IL33 IL33R IL36B IL36G IL3RA IL4 IL4I1 IL4R IL5 IL5RA IL6 IL6R IL6ST IL7 IL7R IL9 IL9R ILF3 ILK IMMT IMPDH1 IMPDH2 INAVA INPP5B INPP5D INPP5E INPPL1 INS INSR IP6K1 IP6K2 IPMK IQCB1 IQGAP1 IRAK1 IRAK2 IRAK3 IRAK4 IRF1 IRF2 IRF2BP1 IRF3 IRF4 IRF5 IRF6 IRF7 IRF8 IRF9 IRGM IRS1 IRS2 ISG15 ISG20 ITGA11 ITGA2 ITGA2B ITGA4 ITGA5 ITGA6 ITGAE ITGAL ITGAM ITGAX ITGB1 ITGB2 ITGB7 ITGB8 ITIH4 ITK ITPKA ITPR3 JAG1 JAG2 JAK1 JAK2 JAK3 JAZF1 JMJD7-PLA2G4B JRKL JUN JUNB KAT2A KBTBD8 KCNJ2 KDM1A KEAP1 KIF21B KIF22 KIR2DL1 KIR2DL3 KIR2DL4 KIR2DL5B KIR2DS4 KIR3DL1 KIR3DL2 KIR3DL3 KIR3DS1 KIT KLC1 KLF10 KLF4 KLRB1 KLRD1 KLRF1 KLRK1 KMT2A KNG1 KPNA2 KRAS KRT1 KRT10 KRT2 KRT24 KRT5 KRT82 KRT9 KSR1 LAG3 LAMP1 LAMP2 LAMP3 LAMP5 LAMTOR3 LAT LBH LBP LCK LCN1 LCN2 LCP2 LEF1 LEPR LGALS3 LGALS3BP LGALS8 LIF LIFR LILRA3 LILRA5 LILRB1 LILRB3 LILRB4 LIME1 LITAF LIX1 LNPEP LOXL1 LOXL2 LPIN1 LPIN2 LPL LPXN LRG1 LRP1 LRR1 LRRC32 LRRC41 LSM1 LSM4 LSM5 LSM6 LSM7 LSP1 LST1 LTA LTB LTB4R LTB4R2 LTBP1 LTBR LTF LY6E LY9 LY96 LYN LYST LYZ MACIR MACROH2A2 MAD2L1 MAF MAFF MAG MAGED1 MAL MALT1 MAML2 MAML3 MAMSTR MAN2B1 MANBA MAP2K1 MAP2K2 MAP2K3 MAP2K4 MAP2K5 MAP2K6 MAP2K7 MAP3K1 MAP3K14 MAP3K2 MAP3K3 MAP3K4 MAP3K7 MAP3K8 MAP4 MAP4K1 MAP4K2 MAP4K4 MAPK1 MAPK10 MAPK11 MAPK12 MAPK13 MAPK14 MAPK15 MAPK3 MAPK4 MAPK6 MAPK7 MAPK8 MAPK8IP2 MAPK9 MAPKAPK2 MAPKAPK3 MARCO MAX MBD2 MBD3 MBL2 MBP MCL1 MCM2 MDM2 ME1 MECP2 MED1 MED12 MEF2A MEF2C MEFV MERTK METTL1 MIB2 MICB MIDN MIF MIP MKNK1 MLH3 MLLT3 MLX MLYCD MME MMEL1 MMP1 MMP10 MMP11 MMP12 MMP13 MMP16 MMP19 MMP2 MMP28 MMP3 MMP7 MMP8 MMP9 MOS MPDU1 MPL MPO MPV17 MPV17L2 MPZ MPZL1 MR1 MRPL40 MRPS7 MS4A1 MS4A2 MS4A4A MSH2 MSN MSRB2 MST1 MST1R MSTO1 MTA1 MTF1 MTMR14 MTMR3 MTOR MTR MTREX MUC1 MX1 MX2 MXD3 MXD4 MYC MYD88 MYRF MYZAP MZB1 NAA25 NADSYN1 NAIP NAMPT NARS1 NCAM1 NCBP1 NCF2 NCK2 NCOA3 NCOA5 NCOA6 NCOR2 NCR1 NCR3 NDFIP1 NDUFAF1 NELL2 NEO1 NEUROD1 NF1 NFATC1 NFATC2 NFATC3 NFATC4 NFE2L1 NFE2L2 NFIL3 NFKB1 NFKB2 NFKBIA NFKBIB NFKBIE NFKBIL1 NFKBIZ NIBAN3 NKG7 NKIRAS2 NKX2-1 NKX2-3 NLRP1 NLRP2 NLRP3 NMT1 NOD1 NOD2 NOS2 NOS3 NOTCH1 NOTCH2 NOTCH3 NPEPPS NPM1 NPRL2 NPRL3 NPTN NR1D2 NR1H3 NR1I3 NR2F1 NR3C1 NR4A2 NRAS NRBF2 NRDE2 NRF1 NRG3 NRP1 NSF NTF3 NUDT1 NUPR1 NUSAP1 NXPE1 NXPE4 OAS1 OAS2 OAS3 OASL OAZ1 OCIAD2 ODF1 ODF2 OLR1 OR5B21 ORAI1 ORC2 ORMDL3 OSM OSMR OTUD7B OTULIN P2RX4 P2RX7 P2RY10 PADI2 PADI4 PAK1 PANX1 PARD3 PARK7 PARP1 PARP10 PAX5 PBK PCGF2 PCK1 PCK2 PCLAF PCSK5 PCSK7 PDCD1 PDCD1LG2 PDCD2 PDCD5 PDE4A PDE4B PDGFA PDGFB PDGFRA PDGFRB PDLIM4 PDPK1 PDPN PDRG1 PDX1 PECAM1 PET100 PF4 PF4V1 PFKFB4 PGK1 PHACTR2 PHGDH PHRF1 PHTF1 PI3 PIAS1 PIAS2 PIGR PIK3C2B PIK3CA PIK3CD PIK3R1 PIK3R2 PIM1 PIP5K1B PITPNM2 PKM PLAAT4 PLAU PLAUR PLCB1 PLCB2 PLCG1 PLCG2 PLCH2 PLCL1 PLCL2 PLD2 PLD3 PLEK PLEKHB2 PLEKHG5 PLK3 PLP1 PLP2 PLSCR1 PLTP PMP22 PMPCA PNKD PNMT PNOC PNP POLI POLR1B POLR1C POLR2A POLR2M POLR3D POLR3H POMC POU2F1 POU2F2 POU3F1 PPA1 PPARA PPARD PPARG PPARGC1A PPARGC1B PPBP PPIA PPIG PPIL4 PPP2CA PPP2CB PPP2R3A PPP2R3B PPP2R5D PPRC1 PRDM1 PRDM2 PRDX2 PRDX5 PRDX6 PRF1 PRICKLE1 PRKAA1 PRKACA PRKAG2 PRKAR1A PRKAR1B PRKAR2B PRKCB PRKCD PRKCH PRKCQ PRKD1 PRKDC PRKN PRL PRLR PRM3 PRMT5 PRND PROCR PROS1 PROSER2 PRR15L PRSS2 PRSS53 PRTN3 PRXL2A PRXL2B PSIP1 PSMA3 PSMA6 PSMB10 PSMB8 PSMB9 PSMC5 PSME1 PSTPIP1 PTEN PTGDR2 PTGDS PTGER4 PTGS2 PTK2 PTK2B PTPN1 PTPN11 PTPN18 PTPN2 PTPN22 PTPN3 PTPN6 PTPRK PVR PXK PYCARD PYGL PYHIN1 RAB11FIP1 RAB31 RAB4A RAB5A RABEP2 RAC1 RAC2 RAD51B RAF1 RAG1 RAG2 RALB RALBP1 RAMP3 RANGAP1 RAP1A RAPGEF1 RASA3 RASGRP1 RASIP1 RASSF5 RAVER1 RB1 RBBP4 RBM14 RBM17 RBMS3 RBPJ RCAN1 REL RELA RELB REPS2 RERE RETN REV3L RFC2 RFC4 RGS1 RGS12 RGS14 RHOA RIGI RIPK1 RIPK2 RIPK3 RIT1 RMI2 RNASEH2A RNASEL RNASET2 RNF114 RNF126 RNF186 RNLS RO60 ROCK1 ROCK2 RORA RORC RPL19 RPL4 RPL5 RPS6KA2 RPS6KA4 RPS6KA5 RPS6KB1 RRAS2 RRM2 RRP1B RSAD2 RTEL1 RTKN2 RUNX1 RUNX1T1 RUNX3 RXRA RXRB RXRG S100A12 S100A9 S100B S1PR1 S1PR4 S1PR5 SALL2 SAMD9 SAMD9L SAMHD1 SANBR SAP30 SAR1B SBNO2 SCAMP3 SCD SCGB2A1 SCNN1A SDC1 SDC2 SDHA SEC14L1 SEC16A SELE SELENBP1 SELL SELP SELPLG SERINC3 SERPINA1 SERPINA12 SERPINA3 SERPINA7 SERPINB1 SERPINB2 SERPINE1 SERPINF1 SERPINF2 SERPING1 SERPINH1 SET SF3B3 SFN SGK1 SGMS1 SH2B1 SH2B3 SH2D1A SH2D1B SH3BP2 SHBG SHC1 SHMT1 SIGIRR SIGLEC1 SIGLEC5 SIPA1 SIRT1 SKIL SKP1 SLAMF1 SLAMF6 SLAMF7 SLAMF8 SLC10A4 SLC11A1 SLC11A2 SLC15A2 SLC15A4 SLC22A4 SLC22A5 SLC27A1 SLC27A2 SLC27A4 SLC27A5 SLC27A6 SLC2A3 SLC2A4 SLC2A4RG SLC30A7 SLC33A1 SLC3A2 SLC44A2 SLC45A1 SLC7A5 SLC9A8 SMAD1 SMAD2 SMAD3 SMAD4 SMAD5 SMAD7 SMARCA4 SMARCD3 SMG7 SMIM20 SMURF1 SNAP23 SNAP25 SNAPC4 SNCA SNCG SNRNP70 SNRPD2 SNRPE SNRPF SNX32 SOCS1 SOCS2 SOCS3 SOCS4 SOCS5 SOD1 SORBS1 SOX4 SOX5 SOX8 SP1 SP100 SP110 SP140 SP3 SPAG4 SPAG5 SPATS2L SPEN SPHK2 SPI1 SPIB SPINK1 SPP1 SPPL2B SPRED2 SPRY4 SPTAN1 SQSTM1 SRC SREBF1 SRF ST14 ST3GAL5 ST6GALNAC1 STAM STAT1 STAT2 STAT3 STAT4 STAT5A STAT5B STAT6 STAU1 STING1 STK11 STK11IP STK26 STMN3 STRADB STRAP STUB1 STX4 STXBP1 STXBP2 SUCNR1 SURF1 SYK SYN1 SYN2 SYNGR1 SYNJ2 TAB1 TAB2 TAB3 TACC3 TAF1A TAF5L TAGAP TAL1 TANK TAP1 TAP2 TAPBP TASL TATDN1 TAX1BP1 TBC1D10B TBK1 TBKBP1 TBP TBX21 TCEA1 TCF4 TCF7 TCF7L2 TCIRG1 TCL1A TCN1 TEC TEK TELO2 TET2 TF TFDP1 TFRC TG TGFA TGFB1 TGFB2 TGFB3 TGFBI TGFBR1 TGFBR2 TGFBR3 TGS1 THADA THAP7 THBD THBS1 THEMIS THRB TICAM1 TIGIT TIMMDC1 TIMP1 TIMP2 TIMP3 TIPE1 TIRAP TLE3 TLE5 TLR1 TLR10 TLR2 TLR3 TLR4 TLR5 TLR6 TLR7 TLR8 TLR9 TMBIM1 TMEM176A TMEM50B TMT1A TNC TNF TNFAIP2 TNFAIP3 TNFAIP6 TNFAIP8 TNFRSF10A TNFRSF10B TNFRSF10C TNFRSF10D TNFRSF11A TNFRSF11B TNFRSF12A TNFRSF13B TNFRSF13C TNFRSF14 TNFRSF17 TNFRSF18 TNFRSF1A TNFRSF1B TNFRSF21 TNFRSF25 TNFRSF4 TNFRSF6B TNFRSF8 TNFRSF9 TNFSF10 TNFSF11 TNFSF12 TNFSF13 TNFSF13B TNFSF14 TNFSF15 TNFSF18 TNFSF4 TNFSF8 TNFSF9 TNIP1 TNNI2 TNP2 TNPO3 TNS1 TOB1 TOLLIP TOP1 TP53 TP53INP2 TPD52 TPO TRA2A TRADD TRAF1 TRAF2 TRAF3 TRAF3IP2 TRAF4 TRAF5 TRAF6 TRAT1 TREM1 TREX1 TRIB1 TRIB3 TRIM14 TRIM21 TRIM22 TRIM25 TRIM26 TRIM35 TRIM63 TRIM68 TRIM8 TRIP6 TRPT1 TSC2 TSC22D3 TSFM TSG101 TSHB TSHR TSLIG3B TSPAN14 TSPAN33 TTN TTYH3 TUBB TUBB4A TUBD1 TXK TXN TXNDC11 TXNDC5 TXNDC9 TXNIP TYK2 TYROBP UBA52 UBA7 UBASH3A UBB UBE2D1 UBE2E3 UBE2L3 UBE2L6 UBE2S UBQLN4 UCN UCN2 UCP1 UFD1 UNC93B1 UQCC1 USF1 USP18 USP21 USP4 UTP14A UTP14C VAMP2 VAMP3 VAPA VAV1 VCAM1 VCL VDR VEGFA VILL VMP1 VNN2 VOPP1 VSIR VTCN1 VWF WARS1 WDFY4 WDR33 WNK1 WNT10B WWOX XAF1 XBP1 XCL1 XIAP XRCC6 YDJC YTHDC1 YWHAB YWHAE YWHAH YWHAZ YY1 ZAP70 ZBP1 ZBTB16 ZBTB38 ZBTB46 ZC2HC1A ZDHHC2 ZDHHC20 ZEB1 ZEB2 ZFP36L1 ZFP90 ZGPAT ZMIZ1 ZNF385A ZNF532 ZNF683 ZNF831

Column: jjaa236_suppl_supplementary_table_s3.docx-0-Gene
Caption: upregulated in patients with early relapse [fold change = 2.13, adjusted p = .0358, **Supplementary Table 3, available as Supplementary data at ECCO-JCC online**]  Click here for additional data file
Genes (9): CASP5 CCL23 CEACAM6 G0S2 HLA-DMA IL1R2 PI3 RCAN1 RNASET2
